Paper: PMC11266335
Gene lists read by software from the paper's tables and supplementary files (Rummagene). Names were converted to human gene symbols, whatever the organism studied; row order is not kept.

Column: 12672_2024_Article_1167.nxml-Table_1-Unnamed_0
Genes (30): CAPN3, TBC1D7, FOS, NFKBIZ, RCAN1, CDKN2A, NUPR1, ITGA6, NPC1, PRKDC, LAPTM4B, SMYD3, PRKAA2, SQSTM1, NQO1, ALPL, HSP90AB1, TUSC1, TBC1D16, SPP1, PKM, OPTN, CAPN2, LAMP3, ATG10, THBS2, BIRC5, SCD, MAPK9, AURKA

Column: 12672_2024_Article_1167.nxml-Table_1-P_Value
Genes (25): DLC1, MAP2K1, RNF152, LEPR, DCN, IL33, PLG, FOXO1, PDK4, HMOX1, CCL2, MYC, C9orf72, EDEM1, NAMPT, CD4, SRPX, VMP1, NRBF2, S100A8, AGTR1, GABARAPL1, IGF1, CXCL12, DIRAS3
